Paper: PMC5952895
Gene lists read by software from the paper's tables and supplementary files (Rummagene). Names were converted to human gene symbols, whatever the organism studied; row order is not kept.

Column: mmc4.xlsx-Mitome500-Mitome500
Caption: Table S2List of the 513 nuclear genes related to mitochondrial function and structure sequenced by Next Generation Sequencing (Mitome500 panel, Unpublished, Lee-Jun C. Wong)
Genes (87): COX15 ADSL COX18 ASS1 ATP5PB ATP5MC2 CKMT2 ACACB ALDOB ACACA ATP6V0A2 ATP12A AK2 ALDOA CBS COX17 ARG1 COX6B2 ALG12 BTD ABCB4 ATP5PF ABCB7 COX7A2 AMPD1 ATP5PO ALDH9A1 COX19 ATP5F1D ATP5IF1 CMYA5 ALG3 ATP5MC1 CARS2 BOLA3 APTX BCKDHA B4GALT1 ATP5MC3 AGL ATP5F1C ATP5F1A ACAT1 COX10 ATP5F1B ATP5F1E ATP5MGL ASL COG8 ALG6 COX7A2L ATP5MF ABAT ALG8 ALG2 CHCHD4 COX4I2 ATP8B1 BBOX1 AMT COG1 ACADSB COQ8A COX6A2 COG7 COX6C COX5B AIFM1 BCS1L COX4I1 APEX2 ALG9 AUH COX6A1 ABCB11 COQ2 COX11 COQ9 ACAD9 ATP5ME AARS2 ATP5MG COX6B1 COX5A COX7A1 COA5 ATP5PD

Column: mmc4.xlsx-Mitome500-Unnamed_1
Caption: Table S2List of the 513 nuclear genes related to mitochondrial function and structure sequenced by Next Generation Sequencing (Mitome500 panel, Unpublished, Lee-Jun C. Wong)
Genes (96): MCCC1 GLDC GPD2 CPT1B COX8C CYC1 LARS2 KARS1 HMGCS1 TIMM10B FOXRED1 LMBRD1 LRPPRC GATM MFN2 MMACHC SLC25A19 GNE COX7C MMAB HLCS DPM1 FARS2 HNF1B FH EARS2 FASTKD2 COX7B2 DLD HARS2 MCEE COX7B GCK GPD1 FAH FBP1 JAG1 GFM1 DAP3 HNF1A MEF2A DLAT IARS2 DNA2 ETFDH MFN1 ISCU DARS2 LDHA COX8A ETFA ENO3 G6PC1 IVD GALE DBT ETFB GCSH MEN1 DNAJC19 MARS2 GBE1 GCKR CPS1 GYS2 CPT2 GALT MCCC2 GABPB1 DOLK DGUOK MGAT2 DNLZ LACTB ELOVL4 MMAA GYS1 GCDH IMP3 CPT1A MECP2 DPAGT1 GTPBP3 GK MMADHC DPM3 HMGCS2 EYA4 CYCS LONP1 GABPA LIG3 GAMT GFM2 GAA ETHE1

Column: mmc4.xlsx-Mitome500-Unnamed_2
Caption: Table S2List of the 513 nuclear genes related to mitochondrial function and structure sequenced by Next Generation Sequencing (Mitome500 panel, Unpublished, Lee-Jun C. Wong)
Genes (102): MTRF1L MRPL23 MRPS14 MRPL55 MRPS5 MTO1 MRPS23 MRPL16 NDUFA1 MTERF2 MRPL47 MRPL36 MOGS MRPL14 MRPS6 NDUFA2 MRPL22 NAGS MRPS22 MRPS26 MTFMT MRPL20 MRPL53 MTIF2 MUTYH MRPL18 MRPL11 MOCS2 NDUFA3 MRPL21 MRPS12 MRPL2 MRPS18A MRPL1 MRPL19 MRPS16 MRPS34 NARS2 MRPL44 NDUFA11 NDUFA10 MRPS15 MRPS18B MRPL33 MTIF3 MPI MRPL32 MRPL28 MRPS25 MRPL34 MRPS21 MRPS17 MTRF1 MRPL24 MPV17 MTRR MTX1 MRPS10 KGD4 MRPL9 MRPL4 MRPL27 NDUFA13 MOCS1 MRPL57 MRRF MRPL49 MRPL12 MRPL52 MTERF1 MTR MRPS18C MRPS7 MRPL41 MRPL51 MRPS24 MRPL17 MRPS33 MRPS2 MRPL40 MRPS30 MRPS9 MRPS28 MRPL10 MRPL39 MRPL50 MRPL15 NDUFA12 MRPS31 MRPL45 MRPS27 MRPL3 MMUT MPDU1 MRPL54 MTHFD1L MRPL46 MRPS35 MRPL38 MRPL43 MRPL30 MRPL13

Column: mmc4.xlsx-Mitome500-Unnamed_3
Caption: Table S2List of the 513 nuclear genes related to mitochondrial function and structure sequenced by Next Generation Sequencing (Mitome500 panel, Unpublished, Lee-Jun C. Wong)
Genes (97): NFU1 NDUFC1 PYGL PDP1 PPID NT5C RBFA PDK1 POLRMT OPA3 PTRH2 NDUFA6 POLG2 NDUFB4 RFT1 PHKG2 NDUFB8 SDHAF1 NOTCH2 PGAM2 PNPLA2 PDHB OGDH NRF1 PPARG PPARGC1B NDUFA8 NEUROD1 SCO1 NDUFC2 NFE2L2 PGM1 NUBPL NDUFV3 OAT PAM16 PDHA1 PCCB PDK4 OXA1L COXFA4L2 PC NDUFB1 PDHX OTC NDUFB5 NDUFB10 PPARGC1A NT5M PDK3 NDUFS8 RARS2 NDUFB9 NDUFS7 SCO2 PARS2 NDUFAF2 GATB NDUFB11 PDSS1 RRM2B NDUFS1 OPA1 PAH SARS2 NDUFV1 NDUFV2 PMPCB NDUFA5 PMM2 NDUFB6 NDUFA9 SDHA NDUFS3 NDUFA7 PYGM PFKM RET COXFA4 PGC NDUFB7 NDUFAF1 NDUFS4 NME7 PDSS2 NDUFB2 PUS1 NDUFS5 POLG PHKA1 PHKA2 PKM PHKB PDK2 PCCA NDUFS6 NDUFS2

Column: mmc4.xlsx-Mitome500-Unnamed_4
Caption: Table S2List of the 513 nuclear genes related to mitochondrial function and structure sequenced by Next Generation Sequencing (Mitome500 panel, Unpublished, Lee-Jun C. Wong)
Genes (93): TOMM5 TNFRSF11B SQSTM1 UQCR10 TIMM50 VCP UQCRB UNG SLC25A5 TK2 SLC35A1 SIRT3 TFCP2L1 TMLHE VHL SIRT1 SURF1 SRD5A3 SPATA7 TFB2M UQCRC2 YARS2 TOMM22 TFB1M TACO1 TRMU SLC37A4 SOD2 UQCR11 STAT3 SUCLG1 TRIT1 UQCRQ SUCLA2 TIMM22 UQCRFS1 TOMM40 TOMM7 TIMM23 TFAM VDAC2 TMEM70 SHMT2 TIMM17B TCN2 UQCRH XDH SLC25A4 TNFRSF11A TOMM20 TIMM17A TMEM127 TUSC3 TYR SSBP1 SIRT4 TOMM34 WARS2 SLC25A19 SLC25A28 TIMMDC1 TOMM70 SLC26A4 TIMM10 TUFM SDHB STAT1 VDAC3 SLIRP TIMM8A TARS2 SLC25A3 SLC25A13 TOMM6 SDHC VARS2 UQCRC1 TOMM40L UBE3A SDHAF2 SEPTIN9 SUCLG2 SLC6A8 TYMP TRNT1 SLC35C1 TIMM44 SPG7 TIMM13 TSFM VDAC1 SIRT5 TOP1MT
